Paper: PMC9986505
Source: Rummagene, which extracts columns of genes from supplementary tables. Genes are given as human symbols even where the study used another organism, and not in the table's order.

Column: mmc1.xlsx-Foglio1-Potential_CD147_activators
Caption: Multimedia component 1
Genes (19): ABCG2, AKT1, EGF, EGFR, HIF1A, IGF1, IL18, IL6, MAPK1, MMP14, MMP2, MMP9, MYC, NFKB1, RAC1, STAT3, TGFB1, TNFSF11, VEGFA
